Paper: PMC12045986 (part 2 of 4)
Gene lists read by software from the paper's tables and supplementary files (Rummagene). Names were converted to human gene symbols, whatever the organism studied; row order is not kept.

Column: 12276_2025_1440_MOESM3_ESM.xlsx-T_NK_cell-gene
Genes (1624): BCL11B, MAF, DENND1C, SYNE1, TPP2, PPP2CA, TPR, STAU2, CYRIB, TSPAN14, TSPYL2, RPL38, PPM1G, CEP192, TAF1D, SS18L2, DEK, PTBP2, FRYL, PILRB, RNMT, XRN1, RPL3, CDK6, FOXN2, PAXX, GABARAPL1, ZBTB1, EVL, KDM5A, AGPAT3, ASCC3, RPLP2, TOB1, ST8SIA1, DYRK2, RALY, RAPGEF6, TIGIT, CDK11A, PHTF2, SMC3, SLC16A7, NAP1L4, SLC4A7, CMTM7, HERC4, GBP2, ANP32B, MIGA1, RAB27A, RIPK1, BRAF, GALNT11, ANKRD44, SYTL2, ZNF101, SEPTIN9, TRIM4, GSTK1, ITGB2, TMEM65, IL2RG, RAP1A, CUL1, F2R, RPAP2, SEMA4D, DNM2, WDR44, RAP1GDS1, RPS6KB1, EIF3G, ALOX5AP, ZNF506, ZNHIT3, PRRC2C, TOX, COG5, RPL29, DIS3L2, MSL2, UPF2, NFATC2IP, TDRD3, HLA-F, WIPF1, FKBP5, ARID5A, CLEC2D, TRAF5, ZMYND11, GRK2, GLCCI1, CKLF, BICRAL, MYO9B, SEPTIN7, IQGAP1, PPP3CA, ARID1A, MOSMO, PTPRJ, TUBA4A, TTC13, IDH2, ERBIN, RFTN1, IDS, RPL35, ARHGEF18, DDX3X, PACS1, ATXN1, RFX7, GPRIN3, CBFA2T2, ITSN2, GCC2, WDR70, USP34, DYM, PCM1, CEP85L, KMT2C, TNKS, HCST, DRAP1, SMARCC1, PLEKHA2, TRERF1, NUP210, WNK1, ITGB7, RUNX1, EMSY, OSBPL8, NELL2, UNC13D, PDE4A, RABGAP1L, ASXL2, THOC1, ANK3, ZNF827, TRIR, PSMA5, COQ10B, CHURC1, PAFAH1B1, NEMF, CRYBG1, TAF1, UXS1, MAML2, FHIP2A, GYPC, EPB41, PSIP1, ITGAL, NKG7, RPL37A, RALGAPA1, JAK3, SNRPN, ATAD2B, SNRNP200, CEBPZ, PIK3CD, YARS1, RSBN1L, FBXL17, RBMX, ZNF148, UBTF, STAT5B, RASA3, INPP4A, DIP2A, CAMK2D, KLF2, TRIM33, PCSK7, MIER1, RABEP1, SNRPB2, ZDHHC20, UBE2V1, FLI1, CD5, RSRP1, TRIM22, UXT, CA5B, IRAG2, CDC42, GPS2, EIF3F, R3HCC1L, SERGEF, TAF3, LSP1, UBE2D2, PLCL1, GPR155, ASH1L, SRSF10, SLAMF6, STIM1, ZNF430, ARID5B, ZBED4, MGA, ZC3HAV1, CLDND1, PLAAT4, SIPA1, NOL4L, RPL19, INTS6L, PNN, ARHGAP9, UHRF2, VAMP2, SAMD9, PLCB1, MYL12A, SUB1, ATF1, REX1BD, TMX4, EPC1, PSPC1, SRPK2, ASB3, CDC42SE2, RPL5, BIN1, RPS6KA3, TSEN54, FYB1, BIRC3, GCH1, FAM117A, MAP3K5, CRTC3, LPIN2, SMAP2, CBLB, CNOT4, LBH, WDR26, RC3H2, PIK3R1, NAP1L1, GGA2, PHACTR2, RNF166, ILKAP, ST3GAL5, ZMYM2, FNBP1, CSNK1G3, KDM6A, USP20, JAML, ARAP2, NOP58, ICAM3, COPB1, RPS10, RSU1, PIGL, NIN, MTR, BRD2, TAOK1, GPATCH8, TRANK1, RPL30, UBR2, DDX50, SENP7, NDFIP1, SAMD3, STK10, GSK3B, TLK1, ITGA4, PSTPIP1, SLF1, SP100, SACM1L, HELB, LCP1, TENT4B, ZNF331, TMEM87A, BRD7, SCAF8, SLA, RPS26, GLMN, DGKZ, PIK3IP1, ADARB1, PSMA1, BRD9, MZT2B, IL18R1, PPP2R5A, MON2, CD3E, RPL32, DDX24, DBF4, CENPC, RASSF5, KPNA5, ANP32E, ATP5MG, RPL27, PPP1R21, TMC8, TULP4, BORCS5, COX4I1, UTRN, SP140, RPL27A, RNF126, RPS6, SUN2, CPSF6, CHFR, UBE2S, MCUB, KCNAB2, ZFR, MZT2A, MAPRE2, SLFN5, PAN3, CD226, MORC3, TSC22D4, CERS5, BCL9L, NHERF1, POLR2J3, C19orf25, DNAJC1, SLC25A12, SPN, THEMIS, AIP, NKTR, RPL31, HIVEP2, PTBP3, CDC73, NMT2, REL, ORC2, MTF2, CD96, R3HDM2, METTL16, PUM2, GAB3, ZHX2, TCF25, PBXIP1, HP1BP3, TSC22D3, TDG, RBBP6, CEP120, DENND4A, NFATC2, RNF19A, SNRPB, CLYBL, FOXJ3, PARP4, ARPC5L, SAFB2, TGFBR3, EIF4A2, AGO2, S100A4, TMSB4X, ERCC5, DOCK9, CD8B, CNST, PREP, PIBF1, AGTPBP1, GZMA, CYFIP2, INO80D, ZNF721, RNF139, CD44, WDR33, ZNF394, EEF1A1, LATS1, GRAMD1B, EXOC4, RPS4X, GZMB, YWHAB, SF3B1, RPS13, RGS1, CD6, HERPUD2, NCK1, THAP12, RPL13A, ERICH1, RPS27A, RPS3, DYRK1A, PPP1CA, USP33, TNRC6A, RESF1, MATK, ACTR3, DHX9, MACF1, PTPRA, HIVEP3, DLG1, CAB39, PHF14, OPTN, S100PBP, ZBTB35, RUNX3, KLHL20, ORAI1, RPS28, CARD11, RPS18, RNF169, GTF3A, YWHAQ, SCML4, PDSS2, PRKAR2A, PPP2R2B, LAT, HLA-B, MTREX, LDLRAD4, GABPB1, CCL4L2, SOCS1, LUC7L2, PRKAA1, DNAJB14, CHST12, RNF4, CDKAL1, DCAF5, KLRG1, SIRAL2, SIRT7, CSGALNACT2, SMAD3, RASAL3, BRWD1, DEF6, RPL41, NR2C2, ZNF708, ATXN2L, RNF38, PHC3, CRACR2A, ATP9B, ELOVL5, WAC, VPS13B, DUSP2, MPP7, PA2G4, PHYKPL, ZBTB11, PPHLN1, RPLP1, FARS2, ZC3H7A, NUP98, MBNL1, ZNF638, ARHGAP15, MAN1A2, CD7, KDM2B, LUZP1, WWP1, TASOR2, SH2D2A, PPIG, DGUOK, RPS3A, VPS13C, SEPTIN1, MARCHF7, PRKX, ARB2A, FBXO11, CREBBP, RNGTT, PEX14, ICOS, CLASP2, DDX18, CDR2, EML4, JMY, STK24, IKZF1, H4C3, RPS25, CORO1A, RHOH, ERO1B, ANKRD13C, ATR, ARPC4, TNPO3, STK38, REST, EMB, SLFN12L, DAP3, TMEM245, CBFB, BPTF, HOPX, DNAJC8, MLLT10, RPS6KA5, YTHDC1, TAF15, CABIN1, SARAF, FAM13B, ATRX, CDC14A, TNIK, BLTP1, IRF3, STAG1, ZNF652, JUNB, DHRS7, RPS21, FBXW4, ODF2L, KLF9, GNG2, IDI1, PRPF38B, MSH3, RPL39, CAPZA1, COA1, PKN1, PHTF1, STAG2, ZRSR2, CCDC88C, NUCLEOLIN, REPS1, COX7C, RBM39, CD69, SP140L, RPL18, RPS7, CSNK1G2, SMARCA5, SF1, ZBTB20, KIAA0586, TTC17, FYRD1, CMIP, HELZ, ABRACL, RPS5, DDX6, CHKB, PPP1CB, RPS19, HLA-A, PIP4K2A, NCOR1, CUL3, SIGIRR, CAPZB, RPTOR, RPSA, SNX14, IL7R, MED27, CCDC66, GALNT10, ADAM10, GIMAP5, MAP4K5, MSN, PRMT2, ID2, ARIH1, RPS20, DNAJB1, ELF1, NIBAN1, NFATC3, BATF, PAG1, SNTB2, UBE3C, NCKAP1L, PPP2R3C, EPS15, WAS, COX19, CYTH1, CDK12, KIF21A, BABAM2, PRKCQ, GMFG, CCDC107, SNX25, TTC14, OTULIN, HLA-E, ATP10A, STT3B, APOL6, CCNDBP1, JADE2, IL12RB2, GBP5, SMYD3, LIMD2, RPL24, HUWE1, TGFBR1, IL10RA, CD2, ITGA1, NR3C1, STRN, FBXL20, TAPBP, FUS, CASK, BANP, FXYD5, LCOR, TLE4, TXK, ROCK1, MLLT3, PIK3R5, APBA2, MTMR1, RAB11A, SFMBT1, CARD16, ADAM19, UBASH3B, ST3GAL1, GATAD2A, SNRK, HNRNPL, SOS1, LPIN1, DIPK1A, KLRK1, EVI2B, SMC4, CLK1, ANKRD11, OGT, PDCD4, ORMDL1, STK17B, PPP4R3B, POLR3GL, HMGN4, PCED1B, EMP3, DOCK11, HNRNPDL, RPRD2, REV3L, AP3B1, PTK2B, TERF2IP, PHF3, ZFAND6, PTPN4, ITM2A, ZC3H13, AMBRA1, PI4KA, USP9Y, EEIG1, CD247, B2M, OFD1, TXLNG, GON4L, EZR, RNF111, CHD6, TRPM7, TMEM156, BTG1, SLA2, CHST11, PPP2R5E, GNPTAB, FLT3LG, SRRM2, CITED2, ATF7IP2, ZNRF1, LCLAT1, CYTIP, OXNAD1, GPBP1, CREB1, TTC39B, KMT2E, PRKD2, UTY, MAP2K5, KLC1, TARS3, UBXN1, KIF2A, ABHD17B, ARHGEF6, TTC19, EFR3A, MCM9, NR1D2, RUNX2, ERCC6L2, YPEL5, DDIT4, ZFP36L2, RPS2, XKR6, PTPN7, TTC33, ARL4C, PARP8, TMEM181, GALM, KLHL24, SYNRG, CSNK1G1, MTFR1, VPS13A, ESCO1, LIX1L, FAU, ADD3, RBM33, RBM23, ZNF644, MGAT4A, PPP1R12A, LMBRD1, PCGF5, ADSS2, CD52, LIME1, DNAJB6, GRK6, TMA7, ZC3H6, ARID4B, ADGRE5, ELP4, DPP8, NLRC5, NCOR2, TMEM50A, TRABD, VTI1A, ZFYVE28, ANKRD12, RPL14, YAF2, PARP15, RAB8B, KIAA1328, RPL9, S1PR4, ATM, LPXN, PPP6R3, NRF1, ABHD17A, P2RY10, IL27RA, SERINC5, TANGO6, XPC, VPS26A, VAV3, ZRANB2, ABLIM1, RCSD1, LY9, XPO4, PNISR, PPP1R2, NLRC3, SNW1, KLF13, FAM133B, TFDP2, MAZ, LRCH3, BAZ1A, GATAD2B, MAP4, SP4, SENP6, HNRNPF, CRIP1, LBR, CNOT6L, GPSM3, EXOC2, QRICH1, PHF12, NSMCE3, ADNP, RPS15A, P2RY8, CEP57, CHORDC1, STIM2, ARPP19, ITK, RPL34, SFSWAP, SETD2, ARL6IP5, ACAP1, SPATA13, CMC1, WDR20, CD3G, HLA-C, LMBR1, CELF2, USP16, ABI1, ANAPC16, MICU2, SSR2, GNB5, CUL5, SUCO, ANKRD13D, ULK4, PDS5A, CERK, STAMBPL1, TENT5C, ZBTB38, TBC1D2B, RNPEPL1, OGDH, CCDC91, KLHL28, WDR37, DECR1, PRPF8, CHD2, RPL17, SLC2A4RG, OGA, AKNA, SPPL3, HCLS1, CCDC12, SRSF5, CORO7, ADK, ARGLU1, UBA52, OCIAD2, CD47, SMARCA2, RPS27, GPR174, SIK3, COMMD7, CASP8, HIPK1, CDC42SE1, MAGED1, GOLGA8B, TUT4, NCOA2, RNF138, KCMF1, ATF7IP, SH3BP1, RSRC2, BTN3A1, CLASP1, TMEM131L, SMCHD1, BBX, SH2D1A, PHF11, RSBN1, STK39, TAOK3, EIF3H, TC2N, PATJ, C12orf75, MOB4, PSMB9, MDFIC, KLF12, ADCY7, CD53, ATP11B, SPG7, SMAP1, RASA2, CGGBP1, CCL4, KDM2A, USP15, CXCR4, FAM53B, TNRC6B, TTC39C, VPS4B, RPL10, ARHGAP35, PRKACB, AP2B1, USP47, LUC7L3, RBM6, SEPTIN6, SFPQ, RAP1B, IKZF3, SLC35D1, CD84, FCMR, MCTP2, CDKN2D, GIMAP4, BMAL1, TMPO, HNRNPH3, ACTG1, MYO1G, RPS14, ARID4A, DHX36, BRD10, U2SURP, WDR7, PRRC2B, SELENOI, IL16, CTSW, MYBL1, SCAPER, TMF1, CDKN1B, CD99, RAB9A, FBXO28, KLF6, SRSF11, STAM, PRKCB, SSBP4, SPG11, XRCC5, SCMH1, POLR2A, ANKRD36, ACBD6, DOCK2, SPTAN1, RPL28, TRRAP, PHF1, BBLN, G3BP2, MECP2, MPHOSPH9, TBCC, CEMIP2, ASXL1, SECISBP2, EEF1D, PPP1R16B, FBXO33, SLTM, DYNC1H1, ARHGEF7, ARFGEF1, UBE2K, RASSF1, SCAF11, CFLAR, TYW1, PPP3CC, GGNBP2, CCNH, ELMO1, NEK7, RALGDS, SMG1, GATA3, FGFR1OP2, OSTF1, UMAD1, EIF3K, BCLAF1, RPL10A, KIF13B, SUSD3, TENT2, SELPLG, AATF, SRRM1, GPR183, RPL13, FAM177A1, RCAN3, URI1, IFITM1, USF3, CXCR6, CAPN7, NIPBL, SCAI, MTRFR, TRIM14, BTBD9, CD3D, DOCK10, PDE3B, UBL3, WAPL, DYNLT1, NR3C2, PARVG, TRA2A, ARMH3, SRSF4, ISG20, RNF216, HERC3, DDHD1, MDM4, EEIG2, KAT6A, GZMM, TCF7, ZNF276, CWC27, ATXN7, PDK3, TRPC4AP, ARID1B, TMC6, CCND3, TRAT1, ERN1, C1GALT1, RPL6, PTPRC, MRPL1, RORA, BTBD10, PPM1K, RPS16, FYCO1, TNFAIP3, FOXP1, NT5C3A, LY75, HDAC1, STK4, CREBZF, AKT3, TBCD, GPR132, PCNX2, PSME1, DENND6A, ANXA6, IRAK4, ZCCHC7, RSF1, MYO1F, ARHGAP45, TG, RGCC, KANSL1, KPNA6, WDR82, MED10, RNF168, QTMAN, LEPROTL1, TRAPPC9, SPSB3, CREM, RASGRP1, BIRC6, CST7, DENND2D, TAB2, ATP2B4, TGFBR2, ST8SIA4, LLGL2, CXCR3, LRBA, ZEB1, PCNX1, PTP4A2, IL32, RAD51B, PPP1R35, ITPR1, ZCCHC2, XYLT1, PTGES3, CFL1, RANBP9, TSPAN5, ARIH2, RPL37, TBC1D10C, CELF1, RPL11, MLLT6, RAPGEF1, PDCD10, SFI1, CCNT1, TCF20, APOBEC3C, ARHGAP25, CD48, CUL4A, SLC7A5, SLC7A6, CD37, INPP4B, RECQL, RPL21, ANKIB1, CYP20A1, ZMYM5, NME7, SMAD7, PPP6R2, CTDSPL2, CCL3L1, RETREG1, MYCBP2, DGKA, ACYP2, APOBEC3G, JAK1, PLCL2, UBR1, ATP5F1E, RPS4Y1, MAP4K1, HSPA8, DTD1, IFI16, RGS10, TNRC6C, RRP1B, SUPT3H, LYST, EEF1B2, PPWD1, MAP3K4, SMC5, DOCK8, SP110, SHFL, ARID2, ZC3H18, FAM89B, CCL5, IPCEF1, MVB12B, SRSF3, EIF4E3, RPL23A, ATXN7L1, GLG1, AGO3, LTB, TNFAIP8, SH3BGRL3, SYNE2, SDHA, COMMD6, LDHB, ATG12, PAK2, SGMS1, ALG13, SMG6, IL2RB, ITGAE, CHIC2, CDK13, VTA1, STK17A, SFXN1, ACTB, TBC1D4, ZFX, BCL2, PAM, RPL26, GIMAP7, ESYT2, ZNF609, PDE7A, SIRT2, FUBP1, GZMH, DNMT1, UBALD2, MAD1L1, PPP1R18, SRSF2, CEP350, SIAH2, PREX1, IL21R, NCK2, BAX, RPL18A, TRAF3IP3, PIAS1, KDM4C, FOXO1, GRAMD1A, CATSPERB, GIT2, ZZEF1, NNT, RPL35A, LCK, MPZL3, N4BP2L2, NLRP1, RAC2, SSH2, KLHDC4, DIAPH1, RNPS1, RPS29, ATG5, STX16, NPC1, HEATR5B, GSPT1, ARPC2, CYLD, ABCC1, SASH3, HNRNPC, ARHGDIB, BDP1, RNF115, NMRK1, BRD1, RHOF, ARHGAP4, C9orf78, SERPINB9, BIN2, EIF1, RFX3, SPOCK2, ZNF207, FYN, NSD3, KRR1, SFMBT2, RICTOR, SUCLG2, TAF7, CRTAM, KMT2A, JAKMIP2, ZNF862, PTPN22, ZBTB7A, H2AZ2, CAMK4, STN1, HECA, RASA1, PRP4K, MFSD6, RBM27, YY1, VAV1, UBE2N, RNF167, CAMK2G, USP25, HIP1, CCM2, ARHGEF3, TLE5, BACH2, TRAPPC1, KAT6B, ZNF611, PRF1, SLC25A26, LRRC8C, RNF34, GLS, FAF1, RNF125, ARF6, FAM107B, UBASH3A, ANKHD1, SIT1, TOP2B, DDX46, LSM8, NUP153, CD28, NPM1, NCOA1, CD58, LSM14A, RNASEH2B, FGD3, DOK2, MED13, CLEC2B, PRR5, FNTA, PFN1, CD8A, ATP8A1, COTL1, PPP3CB, DUSP16, NSD1, ZNF800, MYL12B, PRDM2, RBM26, CNOT2, CWF19L2, SH3KBP1, PRORP, HMOX2, SESN1, ARHGAP30, RSRC1, PRDM1, CDK17, NAA50, AQR, TNFRSF1B, RBM38, USP36, THRAP3, SKAP1, MYLIP, PPM1B, DENND1B, CHMP4A, RPS24, SON, TRPS1, ARSG, FNBP4, GPR65, MPHOSPH8, AKAP13, SIDT1, ARMC8, USP3, METTL23, GIMAP1, APBB1IP, AEBP2, RPS23, THADA, STXBP5, DGLUCY, ITPKB, FOXN3, SLAMF1, TBCB, G2E3, ZNRF2, SYF2, IMMT, CNTRL, PSME4, TRAPPC10, RETREG3, FMNL1, FBXO34, PHF20, SMURF2, HNRNPUL1, APMAP, SRSF7, NSMCE2, HNRNPA1, BTG3, R3HDM1, TBC1D5, SEC24B, RC3H1, POLR2B, SP3, RPS15, DIDO1, ATP2A3, HMGB2, RELCH, PRIM2, MAN2A1, TGFB1, HNRNPH1, IQGAP2, MAPK1, SKI, INTS6, ZNF292, CUL2, JAZF1, GPR171, ARHGEF1, GZMK, JUND, INPP5D, HLCS, CCSER2, CLIC1, DMTF1, CRLF3, RIN3, C12orf57, OXCT1, CCNK, PPP6R1, VWA8, DDX5, SYTL3, TNFSF8, PPP2R5C, RPS12, ZFP36, RBMS1, FERMT3, THUMPD1, TRAF1, RBL2, ZAP70, GLIPR2, BCAS3, TGS1, PYHIN1, TXNIP, KLRB1, GTF2B, GIMAP2, ATG16L1, CRY1, CMC2, RBM4, USP24, PTGER4, SNRPD2, COMMD10, PLP2, RBM25, RPL7A, CTLA4, PDZD8, MED15, RNF213, SNTB1, PCID2, PIM1, SCFD2, CMTM3, RPL36, GRAP2, NOP53, RFFL, MCPH1, PSMB10, PBX4, NASP, UGP2, BUB3, MBP, SETX, STAT4, ZNF83, CARD8, SLC71A1, ETS1, CALM1, SLC39A10, WWP2, DENND4C, APRT, TAGAP, MARCHF6, HERC1, TOMM7, UBE2G1, ZNF431, RPL36A, TMEM243, NCALD, ANKH, MYH9, SLC9A9, TANK, PITPNC1, MALT1, STX8, PHIP, MBD5, AOAH, POLR1H, CAMKMT, ITFG1, FIP1L1, RPL22, CASD1, ABHD3, ZNF831, HNRNPLL, LNPEP, BTN3A2, DTHD1, UQCRB, SLC38A1, MARK3, EPC2, ADD1, KLRD1, HYCC2, TRAF3, AKIRIN1, TASOR, MGAT5, PMF1, AAK1, ITCH, ABHD18, EVI2A, CTCF, SURF4, AFG2A, MYO5A, PAIP2, YWHAZ, RIPOR2, UBAC2, MTG1, ZNF407, SENP5, CIB1, RPL36AL, KAT2B, BICDL1, CSK, CD27, LYAR, ERAP2, ISCA1, PRKCH

Column: 12276_2025_1440_MOESM3_ESM.xlsx-B_cell-gene
Genes (208): ODC1, ACOXL, SEC24D, SELENOS, SUB1, SSR4, SEC61G, DIPK1A, TBC1D9, PIP5K1B, SERP1, SETBP1, CD19, E2F5, UBE2J1, CASP10, PDIA6, SLAMF7, SPCS1, SPAG4, ESR1, CCR10, JCHAIN, TXNDC5, VPREB3, IL5RA, BICD1, BCL2L11, FNDC3A, FCHSD2, TMEM243, PTPN1, KCNN3, SPCS2, CYBA, GAB1, STAP1, KLHL6, MANF, CD79B, ARHGAP24, GLCCI1, MZB1, CEP128, MEF2C, TOP6BL, SRPRB, SSR3, SIPA1L3, SDF2L1, LY9, EML6, CADM1, MYO1D, JSRP1, CD37, RAB30, TRAM1, ZBP1, FKBP11, ANKRD28, ORAI2, DDOST, TPTE2, GNG7, CDK14, TRAM2, MANEA, SEC24A, PTP4A3, PDK1, COBLL1, LMAN1, HSPA13, HSH2D, CPNE5, KDELR2, RRBP1, RPN2, FCRL2, SEC11C, SEC61B, CD79A, PLPP5, RALGPS2, HIPK2, CD38, COL4A4, CRELD2, MEF2B, CHPF, HERPUD1, EAF2, TNFRSF13C, DUSP5, P2RX1, LRRK1, RHBDD1, RHEX, TNFRSF17, LARP1B, ST6GALNAC4, POU2F2, HMCES, CLIC4, NDUFAF6, FBXO10, SOX5, H1-2, PAIP2B, RPL22L1, SLC7A5, GAS6, PRDM1, TSHR, BANK1, PALM2AKAP2, BLK, TMEM156, HSP90B1, DNAJB11, TEX14, SIL1, BHLHE41, BLNK, MAN1A1, TMED9, H1-10, KRTCAP2, STRBP, SPCS3, CREB3L2, MEI1, NEDD9, TP53INP1, PPIB, VOPP1, ZNF215, BTG2, PNOC, HM13, RABAC1, TXNDC15, TMEM208, ITGA8, MYDGF, FUT8, TENT5C, TOR3A, CCND2, SDC1, TMEM258, PRDX4, NCOA3, SPATS2, ITM2C, HLA-DOB, DNAJB9, PHGDH, ALG5, BSCL2, SP140, H2BC5, ALDH1L2, CPEB4, POU2AF1, SYVN1, ERLEC1, OSBPL3, EIF2AK3, XBP1, BMP6, ANGPTL1, TBCEL, PDIA4, IGF1, LARGE1, LMAN2, TMEM59, DERL3, EBF1, DCC, SEL1L3, SEL1L, SRM, OSBPL10, HSPA5, USP6NL, SLC35B1, RASGRP3, CD27, WNT5B, TXNDC11, FBXW7, CLPTM1L, TPD52, PIM2, NUGGC, FNDC3B, FCRL5, SYK, DENND5B, FKBP2, SELENOK, WDFY4, ST6GAL1, ISG20, DERL1

Column: 12276_2025_1440_MOESM3_ESM.xlsx-Fibroblast-gene
Genes (1868): SORBS1, ITSN1, ZFYVE9, TCEAL3, MECOM, DKK3, HOMER1, CEP290, SHC2, SENP6, OLFML1, LGALS1, GPX8, ARHGEF26, DEPP1, LDHA, TRPS1, PPM1H, EEA1, IGFBP7, MRC2, DYNC2LI1, GPATCH2, TRIP6, BTBD3, MPDZ, APP, FBXL2, TRIQK, OSR2, SMURF1, LONP2, FLNB, GTF2IRD1, CHST15, HOMER3, PRH1, MFAP4, MYO9A, VEGFA, IL11RA, PARVA, RAD18, HEATR5A, TULP3, MAGED1, WNT5A, NHLRC2, PODNL1, SSC5D, SAMD11, GPNMB, ACSL4, RDH10, ABTB2, CFL2, TIMP3, USP22, SERPINB6, TRAPPC3L, TMEM64, MGARP, THY1, ADAMTS6, INPP4B, SH3D19, RUSC2, RIPOR3, UBB, C1orf54, AKAP12, BBS9, RARRES2, ABI3BP, ANKRD50, ELP2, TCEAL9, TCEAL1, NFIA, TCTN3, PPFIA2, HCFC2, LRP1B, SORBS2, GSTM3, ILK, IGFBP5, TNFRSF12A, TBX2, CXCL12, CEBPD, QSER1, FAXDC2, KLHL29, GOLIM4, APOL1, TBC1D16, ENPP1, RIC1, PPP1R12B, C6orf89, LRIG1, SNX18, SEPTIN8, HTRA1, CIRBP, PCOLCE, SGIP1, TENT5A, MYOF, PTGER3, SMOC1, SMARCA5, WFDC1, SECISBP2L, TUSC3, SH2D4A, SPIN1, LOX, IFI44L, WDR86, FREM1, P4HA3, SLC16A2, CHSY3, POGZ, FNDC1, LPAR1, ZC3H7B, ADCY6, WFS1, FMR1, MORF4L1, PTH1R, ITGB1, RARG, CRABP1, CNTN1, LARGE1, CTSF, JHY, MYO1B, ECM2, TERF1, PARK7, INTU, MACROH2A2, TBL1XR1, CALM2, GAB1, ARL1, CYB5R3, SEPTIN11, PRKG1, TUBA1A, NECTIN3, SLC25A43, NMD3, PRDM5, CTDSPL, RNF43, SH3PXD2B, ATL1, ARHGAP29, TBC1D2B, MAGED2, SESN3, TFDP2, ZNF521, ECHDC2, PIP4K2B, MIB1, BACE1, MAGI2, PLPP4, BNC2, ZDHHC21, DYNC2H1, AMOTL2, FZD2, PBX1, PRMT2, MAP4K3, EFS, LAMP5, EPHX1, RRBP1, RGS6, TGFB1I1, TMEM98, SORCS2, GPX4, ZMYND8, FARP1, MGST3, MTCL2, ZKSCAN1, SRGAP2B, PRKD1, WDR35, TSHZ1, FLNA, EGR1, NSRP1, ARHGAP42, CD276, CAP2, EPB41L3, GPX3, HDAC4, TRIM62, LGR4, HOOK3, TMEM100, H1-0, DZIP1, GLT8D2, S100A11, COL16A1, TLN1, GPC6, DICER1, NUAK1, CACNA1G, PRKCA, NME3, AKR7A2, SFRP4, LAMP1, LPAR6, RCN3, EXT2, TIMP2, DNAJC15, NXN, CCN1, SPAG16, RBP1, TTC7B, TAX1BP3, SFRP1, ATG10, TNRC6A, B4GALT2, DLC1, COL26A1, ZNF254, ATP9A, ACO1, PSD3, SPECC1L, ZBTB4, DOCK10, CAPS2, KLHL22, FSTL1, NTRK2, PDLIM2, COL6A2, SRPX, CPXM2, PLD3, PAK3, LPIN1, MBNL2, MPRIP, DHRS3, GAS1, LANCL1, SEC63, F10, PEG10, PDLIM3, EXPH5, AGAP1, PDE11A, JCAD, EYA4, CALU, PKNOX2, CDC42BPA, STK3, MAP4, DENND2B, DCAF6, PTPRM, SPTSSA, CYP1B1, RGS4, RTL8C, CC2D2A, HNMT, SWI5, WASF1, ENAH, SAMD5, WDR27, NFATC4, MYO1E, FBXO9, LRRC58, ASAP1, PPP3CB, STAT2, EFEMP1, MYLK, FMO2, TSHZ3, ADD1, TMEM47, BASP1, KIDINS220, ECM1, FMNL2, DAPK1, CYP39A1, SLC25A27, RHOU, PDGFRA, ZNF704, B3GALNT2, AHI1, PAX9, CEP89, ISLR, CXCL14, VCAN, DNAJB4, UXS1, NNMT, CNTLN, PALM2AKAP2, PLEC, CAMK2N1, ACTR10, TLN2, TUG1, EMILIN1, PCNX4, ANXA6, RBM43, ERRFI1, PCYOX1, PRKN, KALRN, ARMH4, PMEPA1, GLIS3, CCDC85A, CLIP3, GULP1, BPNT2, CCDC3, ADCY2, ZBTB20, FMN2, LGALS3BP, IER5L, TBC1D19, ADI1, COL4A1, METTL15, TNFAIP6, RBPMS, EGFR, PPP2R1A, P4HA2, TBC1D12, MYL6, SNED1, ARMCX4, MTUS1, SYNGR1, PTPRK, MMP19, LAMA4, VASN, PXDN, FKBP7, ADRA2A, SNAP25, GBP3, SPSB1, DPH6, NR2F2, SMG6, VIM, CHIC2, SLC9D1, TRIM2, TTLL3, ADAMTS9, RHOBTB1, WBP1L, ERBIN, PRXL2A, CHD6, MBD5, SEMA3D, ZNF280D, CERCAM, MAPK8, COL5A1, C12orf75, S100A6, NRIP1, TMTC2, STEAP2, NT5E, OSBPL10, THNSL2, CALD1, NOVA1, ZNF423, ITPRIPL2, IFT88, BAMBI, ROR1, UST, ARHGEF11, ACVR1, PPP2R1B, TSPAN11, PDGFRL, TMEM117, TSPAN9, VPS54, ARL14EP, ARHGEF28, MPZL1, MSI2, PTN, AVIL, TCEA2, ATP1A2, ADH5, TRIO, AHCYL1, LMNA, GNA11, NDST1, UPF3A, FBLN2, ITGB5, CLEC11A, LY6E, SMO, PBX3, SMARCD3, PDLIM7, ACOX3, FGF2, NEK1, UBE2E3, ZFTRAF1, CNN3, DDR2, TM9SF3, SHROOM3, DIP2C, CTNND1, PGRMC2, CRYAB, HTRA3, ENPP2, GLI3, GRID1, TRPM3, TCF12, PDE10A, SNX9, GRK5, AASS, LPP, HACD3, GREM1, CAMSAP2, EFNA5, OSBPL5, RNF180, TSPYL1, TMEM204, H6PD, XPC, PTGIS, WDFY1, SH3RF3, PGRMC1, RILPL1, SLC5A3, TTC23, NCKAP1, HIC1, CRISPLD2, SYT1, IGFBP4, CTSL, AOX1, LXN, NPL, MSRB2, ZMYND11, TTC28, FIGN, FAM227B, GPSM1, APOE, TENM3, SPON2, PTGFR, GRIA3, GTF2I, RHOBTB3, OAT, EXT1, FAM13A, IL15, DDX17, LHFPL2, HLTF, TANC1, USP31, FILIP1L, PPP1R9A, MYADM, CBX5, NINL, SAT2, COL10A1, MARCKS, APLP2, NAV2, TPST1, NRP1, TET1, AAMDC, C5orf24, ARLN, FBXL7, LAMB2, RIF1, FAM114A1, MOV10L1, GINM1, GNB4, TMTC1, ELN, DAB2, NCOA7, EHD2, GALNT10, RARRES1, KIF13A, EXOC6B, KIAA1755, SCARA3, DCUN1D4, DENND5B, RGS7, IL6ST, NET1, RRAGA, COL5A2, THRB, COLEC12, ARHGEF12, RABGAP1, DCHS1, WDR41, HP1BP3, METAP2, DESI2, AQP1, MON2, GCSH, LOXL1, DOCK7, PEA15, UNC5C, NID2, S100A10, NBL1, AFAP1, SMARCE1, NLGN4Y, CSRP2, SCFD1, KLF9, HHIP, PTGR1, UBR3, CRPPA, ZNF638, SERPINH1, ARL3, MXRA7, TMED7, PPFIBP1, PRKCI, TRAM2, CKAP4, FCGRT, RFTN2, CD81, DIXDC1, N4BP2L2, ANKH, KLHDC2, TMT1A, VPS13B, MYLIP, MEIS3, PCMTD1, SPIDR, DDAH1, KIAA0825, PLPP3, ATP10D, TGFBR1, RUNX1T1, PPFIA1, CZIB, CALCOCO2, PID1, FHL1, MAP4K5, CLIC4, GSN, MMP2, DNM1, BMP5, SRGAP2C, TRIP11, SULF2, CCPG1, FBLN7, IGFBP3, EPB41L2, GPR173, MAP1B, ENOX1, ARHGAP6, MBOAT2, KCTD3, SEMA5A, ARHGEF40, NCS1, CRABP2, SYNC, SRPX2, C1orf21, CYB5A, EVC, CDON, TTC3, IFT43, CYP7B1, DIRAS3, B4GALT1, ARHGAP32, PPP2R3A, CHODL, CCL11, PURA, TCF7L1, COL1A1, LOXL3, NHS, CTNNA1, COL27A1, GNG12, ASAP2, NME4, LIMA1, SIX1, SBF2, SMIM14, SPTAN1, SSPN, MEST, DPYSL3, AP2M1, CASD1, CD248, CEP112, GREM2, OLFML2B, CRTAP, ANGPT1, RBFOX2, FGFR2, DRC11, ZNF503, CAPZB, DIPK2A, PRKCE, MBTPS1, TPM4, GABBR1, THBS2, TMEM119, B3GALNT1, STX17, MINDY4, RCAN2, DYNLL1, SESTD1, ARMC9, SETD5, FAM43A, PCCA, MTA3, UBXN2A, EPHB6, SHF, ENTPD1, CPXM1, MN1, ALDH1A2, ANXA5, ABCA6, SUGCT, RBMS3, IREB2, PLXNA2, RNF152, MTR, PDS5B, PLCL1, EPDR1, GPRC5B, MAFB, TNS3, TBCK, SKIC3, ID4, PLS3, USP53, DMD, PSMB5, GAS6, TMEM263, VKORC1, ACTN1, SUCO, DCLK2, WSB1, SBDS, LNPK, ARHGEF17, TANC2, NBAS, AMFR, NR4A1, GTF2IRD2B, DLG2, NFIX, MFGE8, PTK7, HSBP1, PTGDR, UACA, HDGFL3, GSC, BICC1, NEDD4, GFRA1, DISP1, DAAM2, CDH11, CCL2, GOLGA3, SKP1, BTRC, ZC4H2, C14orf132, SNTB2, SLC35F5, TSHZ2, PJA2, PTTG1IP, IFI6, FAM20A, PIP5K1A, MYO18A, UGP2, TNC, SPATS2L, UBN2, NDN, TNRC18, KIAA1328, SVEP1, EPHB3, POLR2L, STXBP5, ADAM33, PALM, MT-ND1, ANKRD33B, MRFAP1, PDLIM5, PCSK5, NES, RNF146, SSBP2, SPATA6, ETNK1, CGNL1, CRIM1, PEAK1, DCN, RARB, APPL2, WDSUB1, SCARB2, CFDP1, ZCCHC14, MAGI1, EBF4, FAP, SH3BP5, MEGF6, KCNE4, COPB2, MOXD1, GTF2H5, ANO6, SLC39A7, SLC38A2, RIMBP2, CTDSP2, GRK4, ATRX, FRZB, NPAS2, DOCK1, CCDC7, ABCA8, PAWR, HYI, RASSF8, EIF4G2, MITF, CERS6, ROBO1, NALCN, NBEA, MCC, CD151, SRGAP1, MSH3, IQCK, COL4A5, ZHX1, SMIM10, XAF1, SCG2, COL6A3, SLC41A2, CDK14, TMEM230, OLFML3, SLIT3, ACACB, GOLGA2, EXTL2, CCDC126, FHIT, ABCA9, TMEM14C, FNBP1L, IFITM3, EPB41L5, MINDY2, RYK, ARHGEF10, FBLIM1, ASB13, CTNNAL1, INHBA, IL1R1, SDCCAG8, FADS2, TK2, SEPTIN7, RASAL2, PLA1A, ADAMTS2, SPOCK1, CCDC171, COL6A1, AOPEP, AMOTL1, GFPT2, LDB2, RORB, IFITM1, TMEM176B, JAM2, TP53BP1, TOP2B, KIFAP3, GNG11, WEE1, ADGRL2, GNAS, USP33, EPSTI1, ST6GAL2, WASL, MAGEF1, ITIH5, FHOD3, CAVIN3, BCAR1, TPM1, HDAC8, TIAM2, MALRD1, TMEM158, RHOB, GPR176, PAM, APOD, C14orf39, ATXN2, NDUFC1, SHC1, ARRDC3, STON2, C3, LRFN5, HMCN1, PTPRG, MGP, SMAD6, SEC31A, SERPING1, CHD9, SFXN5, EHBP1, ZYG11B, SH3PXD2A, NPHP3, POU2F1, DNAJC21, TRIM8, OTUD7B, CDK6, ZFHX3, RERG, LTBP1, SSB, CHRD, MARCKSL1, NPTN, PEAR1, BOC, EVI5, KATNAL2, SLC6A6, TMEM87B, CFH, ECRG4, CCDC170, GEM, MDFI, PGM2L1, TEAD1, MARK1, PHPT1, NDRG1, CNOT12, FGF10, GLO1, MORF4L2, CAPN2, NEGR1, CDC14B, RNF144A, GOLM2, HPSE2, ATN1, NISCH, PFN2, PLAC9, ME3, MLLT10, RGS22, SEC62, PREX2, SAV1, ALX4, SLC8A1, FXYD1, ZNF358, PRICKLE1, KATNAL1, BMPR1A, RORA, PRKAR2B, SRSF11, AXIN2, DAB2IP, MAP3K20, STXBP6, RBMS2, TRIOBP, BDKRB2, CD302, NHSL2, ACSL3, NDUFS4, COL8A1, THRA, ABCA1, UBTD2, SCMH1, DEGS1, OSBPL9, RUFY3, ID3, COL11A1, TUBB, ADAMTS12, SPART, IRAG1, PKIG, GALNT16, COXFA4, FAM171B, CD63, MXD4, OBSL1, ARFIP1, ST3GAL3, IFT81, ZFAND5, APBB2, NF1, AXL, LIMCH1, SNX29, CANX, TFG, FBXO17, S100A16, CYBRD1, FAT4, CAVIN1, LRP11, RGL1, SMAD5, ASPH, FN1, ALDH2, MOCOS, SLC24A3, DIO2, ARID5B, PPME1, YLPM1, ITGBL1, RAPH1, SLC2A10, WWTR1, MYO1C, NOX4, RUNX2, ITGA8, LOXL2, ITGAV, PKP4, HHAT, YAP1, CEP170, BCKDHB, PIP4P2, COPRS, TACC1, CDC42BPB, EIF2AK4, SEPTIN4, ATRNL1, DYNC1I2, ODF2L, SULF1, STAC, FRS2, ST13, TPM2, CNN2, SYNPO, SRP14, SUMO2, NID1, NTM, GREB1L, MNAT1, LYPD6B, PHC2, MDGA1, CDH8, CCND1, SERPINE2, KIF5B, COPZ2, HYCC1, MT2A, GSTA4, FAM107A, IPO5, DTWD1, OXR1, LAMB1, RECK, HCFC1R1, DDX1, PLSCR4, THBS1, SEMA3A, COL1A2, MARVELD1, CBX6, COL4A2, CHD3, TAGLN, CEP164, PRKAR1A, PCDH7, MDK, GJA1, TTC8, PALLD, CACHD1, CCDC122, FAT1, NIBAN2, CD99, ARMCX5-GPRASP2, SHOX2, MDFIC, NEO1, SMARCA4, SLC39A6, P3H3, MPPED2, CTSK, LRP1, PLXDC2, AKT3, SOD1, GBP1, PMP22, PCDH18, MERTK, SELENOM, BGN, TCF7L2, EFR3A, PDPN, EPN2, CLIP1, NCOR2, SEC61A1, DPP6, PLXNB2, C8orf76, CIBAR1, ZNF362, ATXN10, P4HA1, LAMA2, FRMD5, CDC50A, PER3, CPT1A, KANSL3, OLFML2A, KAZN, PHLDB1, NR2F1, ISCU, SEM1, PAPSS1, SPIRE1, ZNF248, NRXN2, C2CD5, ROBO2, THSD4, FBN1, NREP, RSPO1, KANK1, KANK2, ARHGAP28, ADGRL3, SLC7A8, TPBG, C12orf57, NUCKS1, NPAS3, ERBB4, FER, CLDN11, GOLGA4, RHOJ, DUT, FSTL3, CENPP, C1orf226, C1QTNF4, NOS1AP, ZMIZ1, ARHGAP20, H2AJ, CMBL, PDE5A, MAP1LC3A, EYA1, GSE1, ULK2, WLS, SOCS5, KLHDC1, HEG1, PDGFRB, KIF1B, PTMS, CRYBG3, GUCY1A1, GPATCH8, TIMP1, CCN4, PTPRS, WWC2, TNS2, FAM228B, SMOC2, CNST, UBE2Q2, ADD3, RAD50, PLEKHA5, GGT5, PRRX1, EVA1B, PDGFD, JAM3, SYDE1, GALNT1, MXRA8, TCEAL8, BDH2, ANKRD10, MAGI3, TJP1, TFPI, CYTH3, GABRB2, SDC4, SBSPON, LATS2, TRPC1, CHN1, CAVIN2, SEPTIN10, HIBCH, KSR1, GFPT1, PRDX2, LRP5, GNAO1, MICU3, FMO3, FGF13, CREB3L1, DAB1, TCEAL4, OSMR, ENOSF1, AMPH, UGDH, RIN2, SNAI2, NFIC, MYO5B, PARD3B, NECTIN2, BMP4, NFE2L1, RAB13, GPC4, MIPOL1, UGGT2, PARD3, LAPTM4A, SOBP, ASAP3, LMOD1, ZBTB16, TMEM45A, FLRT2, CUL4B, SYNJ2, DBN1, ACAD11, C1R, IMPDH2, SOX4, FAM162A, TLE2, FAM89A, NUPR1, PHF14, S100A13, ANKRD26, FGFR1, SLC22A17, PKM, EID1, FGF7, HEPH, DNAJC6, ACYP1, HMGB1, GLI2, DOK6, DYNC1LI2, ARF4, PAX3, ADAM12, AKAP11, CFB, NUCB1, CNTNAP3, BMPR2, ZNF516, OLFM2, FHL2, FKBP14, MMP14, PAPPA, DNAAF9, ETV1, ASPN, ZYX, NBEAL1, SIK2, SLC25A21, OSTC, IGFBP6, CNKSR3, FMOD, SERTAD4, IL13RA1, ZSWIM7, KANK4, PLEKHA4, ATP2A2, GRHPR, OPHN1, FOXP2, NKAIN3, ROCK2, YEATS2, BEX3, SMARCA1, PRRG1, PWWP3A, ATP6AP2, MAPK10, LTBP3, SGCE, DDAH2, MLH3, RTN4, CACNA1D, PTPRD, WWOX, FAM110B, TMEM237, CNIH3, BMP1, TLE1, CTBP2, ARHGAP35, DCLK1, NTRK3, TGFBR3, CTTN, HDAC7, CLIP4, SOD3, C1S, MYO10, EIF2AK2, HSPG2, PPARGC1A, KIAA1217, BBS4, LRP6, ACTG1, PPP1R12A, SYNDIG1, RAD23B, PRRX2, AIG1, CNTN4, AHNAK, CRISPLD1, NKD1, ANTXR1, PRR5L, SLC38A6, LRIG3, CACNA1C, MRGPRF, BHLHE41, ZNF827, DPYSL2, TSC22D1, KIRREL1, EVA1C, CSNK1E, CBX1, C1orf122, PHLDB2, IGF2, FOXC1, ADCY3, WTIP, DYNC2I1, FEZ2, GARNL3, CFI, FST, TENM4, EDNRA, PCGF2, ARL2, JADE3, DPY19L3, ZNF618, GRM7, IGF1R, ZFR, MYL9, SELENOP, METTL24, SVIL, ZNF462, STAT1, CAMTA1, SERTM1, FBXO32, ZNRF3, ZMYM4, RDX, NDUFS1, ZBTB47, PLEKHH2, COL14A1, CD200, ADAM22, ADGRB3, TMEM178B, SAMD4A, COL15A1, MICOS10, ZNF536, SETBP1, GRAMD2B, BNIP3, TEX2, TGM2, TFAP2C, SCOC, HDAC9, ARMCX3, C5orf15, SNCAIP, LUM, CACNA2D3, KITLG, NGRN, ZHX3, PTPN21, KDELR2, PDZRN3, MICAL3, HGSNAT, CDK2AP1, WDFY3, GXYLT2, ALDH7A1, PTK2, TWSG1, OMD, AZI2, LEPROT, KCTD15, GHR, MID1, PPIB, VGLL4, SNRNP70, PLOD2, CLTC, NUMA1, SAMD4B, SLC22A4, ERI3, RCN2, SDC2, DSTN, MSRB3, FADS1, BBS5, SCPEP1, LRRFIP2, RNF150, TRMT11, TXNRD1, IFI27L2, ZCCHC24, MACF1, CSRP1, PDLIM4, AKR1B1, C8orf34, ERH, FAM3C, RAI14, SEMA3B, SORBS3, SDC3, BCAR3, AEBP1, CCDC80, CCDC14, CNTNAP3B, PIK3R1, TBC1D32, DSE, SLIT2, SGCB, SASH1, VCL, MACROD2, COL7A1, RNASE4, NOTCH2, EMP1, RAB28, PIGN, PPP2CB, CAPRIN1, SGCD, VAMP5, GNG4, ASIP, CLMN, AR, COX7A1, TNFRSF19, CARMIL1, SERPINF1, CSAD, PPIC, SLC25A36, SLC16A12, SMYD3, EVC2, UNC5B, KDELR3, SUPT3H, HECTD2, GLT8D1, NME2, ALKBH7, HNRNPR, BMERB1, SRGAP2, SH3RF1, SFRP2, B4GALT4, SPARC, CTSO, ARHGAP12, L3MBTL4, WARS1, SPTBN1, TBX3, TFAP2B, NCKAP5, MAP1A, ZRANB2, AUTS2, ANTXR2, TBL1X, CMYA5, TUBB6, BARX1, ABI2, KCNMA1, MRPS6, PKDCC, ADGRA2, ROR2, TNPO1, SLC2A13, FTO, SSBP3, KCTD1, GLIPR1, PKD2, ZFHX4, TSKU, MICAL2, PLTP, ARHGAP5, BCL9, BRINP1, RAB4A, PRPF40B, COL8A2, NYNRIN, ADGRA3, CALCRL, CEP126, CLIP2, C1RL, TEAD3, SCARF2, ESD, PKD1, PLA2R1, CPQ, RHOC, COG6, POGLUT3, PARP14, FLNC, SLC37A3, AK5, SEC23A, PTPN13, TOM1L2, SEC24D, FBLN5, ITM2B, CDKN1C, MYL6B, PRNP, ARHGAP21, TSPAN4, PEBP1, EDIL3, ATL3, HEBP1, DCBLD2, CCN2, FRY, LRCH2, REEP3, STX18, COL18A1, MXRA5, PYGO1, CMSS1, SPOPL, PRSS23, TRMT44, GATA2, SPRED1, KTN1, SLC44A1, UBE2E2, LRP2, COL12A1, RCN1, PLCB1, DLG1, CTIF, PRTFDC1, SMAD4, SEMA3C, DST, HDLBP, PRR16, FRMD6, CAMLG, CAMK2D, NFYB, NRP2, KCNIP1, C2, ANXA2, LAMC1, GABARAPL2, IGFBP2, KDM5B, KLHL42, MTHFD1L, ZSWIM6, TNS1, PDZD2, ENPEP, FKBP9, NENF, KCTD10, VSTM4, BAZ2B, INMT, RAB34, BST2, PTGFRN, USP40, ITGA11, PON2, ZEB1, RNF115, USP46, ZNF10, KCNT2, DDX42, CPLANE1, LRPAP1, STMN3, ADAMTS1, LMO7, CDC42EP1, ACADVL, PTBP2, CEP104, PRICKLE2, HIF1A, PRLR, NAALADL2, PAIP1, SH3BP4, IFI27, IL17RD, PREPL, TMEM130, SSH1, VGLL3, PRTG, ZNF483, MRAS, RCAN1, FKBP10, REXO2, RRAS, STARD13, ITGB8, RYR2, LTBP2, HIBADH, PLD1, MYH10, POFUT4, TFAP2A, SMAD9, CAV1, NLGN2, COL24A1, CCDC71L, TRAM1, TCIM, LSAMP, ZMAT3, MAPKBP1, CYFIP1, NIPAL2, CLMP, NDUFS5, NEXN, CHST3, VCAM1, IRS1, DENR, PHLDA3, TWIST2, CLU, EFHD1, LRRC4C, SKI, RAD21, POSTN, TWIST1, TMEM97, NHERF2, TMEM185A, LPCAT2, CEP70, CTNNB1, KDELR1, COL3A1, GPR161, TUBB2A, ACSS3, NAV3, CACNA2D1, ABL1, CPE, NFIB, DAAM1, DVL3, PLPP1, RFC1, LHFPL6, EBF1, RSPO3, AHDC1, SYNPO2, KIF26B, CORO1C, LRRC17, FBLN1, MAP9, FERMT2, OAF, RNF217, TCAF1, TGFB3, RBMS1, EFEMP2, PODN, DCAF10, STRA6, EMC2, TCF4, MYO6, VAV3, SPRY1, ACTA2, LGALS3, FBXL4, RND3, SLC39A14, ESR1, TMEM176A, ZC2HC1A, SPON1, FMO1, CUEDC1, PTPN14, ACACA, SEPTIN2, ANKS1B, RASGRF2, ARNT, SPPL2A, CBR4, BCL7C, LYPD6, C1orf198, PIEZO2, SLC7A2, CD59, NAV1, CDC42EP5, PDE7B, HS6ST1
